Paper: PMC5390907
Source: Rummagene, which extracts columns of genes from supplementary tables. Genes are given as human symbols even where the study used another organism, and not in the table's order.

Column: srep09079.nxml--Unnamed_0
Caption: distribution of the genes MDM2, CDK4, CDC27, FPGS, IGFN1, and PRAMEF13 were presented in **Table 3**  SNPs evaluated in this studyGeneMDM2CDK4CD27FPGSIGFN1PRAMEF13
Genes (6): CD27, IGFN1, MDM2, PRAMEF13, FPGS, CDK4

Column: srep09079.nxml--Genotype
Caption: distribution of the genes MDM2, CDK4, CDC27, FPGS, IGFN1, and PRAMEF13 were presented in **Table 3**  SNPs evaluated in this studyGeneMDM2CDK4CD27FPGSIGFN1PRAMEF13
Genes (6): IGFN1, FPGS, MDM2, CDK4, PRAMEF13, CDC27
